Paper: PMC9706707 (part 6 of 20)
Source: Rummagene, which extracts columns of genes from supplementary tables. Genes are given as human symbols even where the study used another organism, and not in the table's order.

Column: mmc8.xlsx-Cattle-Table_S9_Human-Cattle_transcriptionally_conserved_gene_set_in_each_tissue_related_to_Figures_5_and_6
Genes (998): VGLL2 AIP NPEPPS TRPC7 WDR41 METTL13 RRN3 PLPPR1 RHOBTB1 SLC9A1 MPC2 NDEL1 COMMD5 TAAR2 SEC62 TLK2 HOXB5 KAT2A TGFBR2 FETUB CHMP1A GABRA5 EBF2 ATF3 ALKBH4 SYT14 TNR ELAPOR2 DGKI PCYOX1 SH3GLB2 OTUD3 OTULIN NAPA ZNF366 NEDD9 CNDP1 HIKESHI TACR2 HAPLN1 NUP155 NWD2 ARID3A NR3C1 KBTBD13 RERG BIN2 GCNT2 TCOF1 CPA1 RNPEP DERL2 PDCL2 FGF16 NXPH2 TNS2 MRPL3 MEF2C ARFGAP2 APOBEC2 CLEC3A FLRT3 KAT2B DNAH5 JAM2 GPR171 MRPS27 MANEA ALX1 SGSM1 MC4R SLC35C1 AKIRIN2 CA7 FLOT1 ITFG2 ANKRD1 GARS1 TM7SF3 BPIFB6 GUK1 FHL5 FPGT UBALD2 BRINP3 XPNPEP3 GCM2 MC5R CCS KDM1B PLPP5 POSTN ELF2 DDX46 DNAJC1 B3GNT2 TMEM50B KLHL1 TBX5 BBOX1 ATP10D SIRT7 NPLOC4 NCOA6 TXLNG SAMHD1 NARF PSMG2 B3GNT5 UBTD2 LRFN1 ACSL4 ZFPM2 MCTP2 ONECUT1 FOXF1 DIPK2A RALGPS2 PTHLH INSRR BCL7B ATP9A ACOX1 PAFAH1B2 GLRB IBA57 NUP107 STRIP1 IL9 PIGB MRPL37 CIMIP1 OIT3 SLC10A2 DYNC1I1 KCNA10 CYSLTR1 ST6GALNAC5 FAM149B1 NPVF WHRN SPINK6 CER1 DCAF12 SLAIN1 PANK4 TFCP2 ANTXR1 USP4 PHF3 SCN10A NUBP1 PRR14L CLK2 CTPS1 CCDC174 PDK3 LRR1 GNAT3 CPN1 RBM46 CNOT6 GDF2 ECSIT NEUROD6 FAM114A2 R3HDML DDX28 DIPK2B L3MBTL3 EFHD1 SLC38A3 BLZF1 SFMBT1 NPS LUC7L TFAP2A CD86 SLC17A9 RABGAP1 EIF4B DTX4 IWS1 HSD17B4 TSR3 MYOG SLC17A6 IL12RB2 OPHN1 PCSK1 SPTLC1 CCK FHOD3 PREX2 MGST3 PTPRQ TPRKB SLC37A1 ERO1B HSP90B1 HACD1 ASCC1 APLN PIK3R5 IL15 PPP3CB ZNF830 NCOR2 CLVS2 DUSP12 PAN3 ADAM17 CRX PSMA5 ATXN7L3 TMEM120A RHCG KLHL30 BARHL2 RBM22 LARGE1 RHOH FMNL1 CALB2 SIX4 ECEL1 ERLEC1 TRPC4 DEUP1 ELMOD1 MAD2L2 TRIM13 CDC27 ANKS1A FOXA1 CACNG1 UNC5D BRPF3 PPP1R9B DHRS7C ARNT2 GPR176 ATG3 CYTH4 GABRG1 NARS2 RGS6 LARS2 IDUA TXNDC9 CDC123 PHF12 PPP2R2A ZNF236 GSX2 PGM2L1 PRTG GPR39 SLC25A38 NUS1 RAB3A GPATCH8 CRH PIK3CD GPR139 TMEM50A STK40 AASDH MIDN MRPL28 ALG3 REV3L NKX2-1 TGFB1 CIAO2B VEGFD TARBP1 RORC HRH2 STOM DLX5 SSX2IP LRRC4C MMS19 NUP85 BANP GFUS VSNL1 EMX2 SLC25A39 RASL11A F11 LANCL1 LRRC45 C1QL4 GJD2 NSMF PSMD4 SIX6 HMOX1 METTL21C MTFR1 TENT4A TPMT NR1H4 OR51E2 RGS10 WDR75 FBXL7 FAM185A CBLN1 TUT4 RGR GLCE CARTPT CDH11 SUGCT CLPX UBA5 TCP1 PLD1 ROBO2 MEIS1 KMT5C MAST3 AGT DENND2C SHF SLC35D3 RAB6A RIPK2 BRPF1 PURA TMEM14A TST IAH1 SRPK2 YBX1 GABRA3 ZCCHC24 FLNA EVX2 NIF3L1 ARFGEF3 CLCA2 ARL14 PHF21B NDUFAB1 FERD3L SLITRK1 FOXJ2 CYBB HECTD1 CRBN DNM2 UBE3B APC DRG2 RTCB MLST8 DUSP10 GRXCR2 UBAP2L PTP4A2 SPON1 RHNO1 LIMD2 PPME1 ABCB9 PCYT2 ULK1 MYOC SMPDL3B MXD1 UBE3D PIGS PTX3 MYF5 RAC3 TMEM61 ELOVL5 CACNG7 PHYHIPL GTPBP2 FGF20 MIP GPR15 ANO8 WAS OSBPL2 NAB1 ARAP3 PPP1R1C EXOC1L NDST4 KLHL31 ECM2 ADAMTS3 MDFIC2 TINAG SLC27A4 CHRM2 ADAMTS19 TRPM8 ISG20L2 OTC PRPF40A USP34 GRIK2 RASGRP1 HAND1 MT4 RASGEF1B CACNG2 KCNV1 BRIP1 HDAC3 CLEC16A RASL12 HSPA13 GPR50 FURIN DEF6 PPFIBP1 RINT1 SVOP WWC2 EPDR1 WDR59 CBLN2 MALT1 USO1 NIPA2 SYNPR GRK2 KERA ATP6V1G3 ISLR2 TOP3A INTS14 GABRA4 IL33R SLC30A3 MCUR1 SLC38A4 NUP88 CAPN13 RANBP3 PROSER1 CHRDL1 MAP2K5 FAM110D MTMR14 PCDH10 TRIP12 LITAF TNRC6C ASIC5 NOL11 GLRX5 DMRT2 SYT10 EIF3L DGKD SSB NKIRAS2 HPS3 CCDC171 KPNB1 TMED3 IARS2 FAM184B CCDC167 ADGRL2 MYDGF MYCBP2 MSN UBE4B IRX4 HOXC11 G6PC2 TPPP2 OXSM ITGB1BP1 SPO11 NCOA7 FAM43B AAR2 EDIL3 DARS2 SERTM1 SRFBP1 TBX22 FREM2 CNOT4 SMPX ATP6V1C1 TMEM79 FGGY VSTM4 ZNF106 MYL2 MYMK SLC6A19 NRSN1 FSHR SPSB4 GLTP PLSCR5 TRRAP VSTM2A CNTN5 KCNH5 CNTNAP1 RFX6 POP4 FEZF1 GRID2 CDH22 CHORDC1 TMEM207 LACTBL1 SALL1 THAP4 FBLN1 CACNB3 SPP2 FAM120A ARFRP1 AQP2 GTF2A1 EPHA5 GRXCR1 CAND1 LRRC8B AHCYL2 OTP MBIP ADAMTS6 LHX6 VAV2 CPD LDAH MVD HMGCLL1 NLGN3 CCDC170 C1QL2 FGFR3 RABEP1 SCAF8 CAPN6 CACYBP PLOD2 ATG4C IGSF21 MYLK2 GBF1 MGLL RAB3C SPTLC2 STX2 NPY2R UFD1 FAM76A ACTC1 LY96 FKBP5 FAM163B KCTD17 GYS2 DENND4C MNT PSEN1 RAPGEF5 DDAH1 IGSF6 HDGFL2 ZIC1 FAM162B TBC1D1 SNX27 PLCZ1 POU3F4 TCF15 DIP2C GNPNAT1 CANX TCF7 MGA CTDP1 BCAP31 RBBP7 BTG4 WDR82 PBRM1 RUBCNL ST8SIA2 GNL2 EHMT1 P3H2 RNF139 SYNDIG1 ARID5A SPHKAP ONECUT2 SIL1 GAS2L3 TTC1 RGS8 SEPTIN10 DAPK2 INPP5D ARRDC3 EXOC5 SHQ1 RAB20 OLFM3 CHRND TMEM26 SUN2 AOX1 PLCXD3 CYP1A1 MTNR1A SFXN2 AMOTL2 PHACTR3 HOXD13 KCNG1 HSD17B7 CLEC3B FTMT PTPRZ1 TFIP11 ASB18 HADHB BMP15 TAPT1 THOP1 HERPUD2 MLYCD DOK2 CFAP97 AP2S1 PARP9 BARX1 TMEFF2 SH2D5 GPATCH3 SPPL2A MTMR4 MSX1 BIN3 GPR26 EYA4 PALMD STMN4 GRB2 DPH2 KDM2A METTL18 PMP2 CCDC89 UPP2 COP1 TMA16 ZPLD1 NLRC5 RRBP1 G3BP2 WDR70 ROS1 TMEM209 TRIM8 ZNF318 NOL4 SLC4A9 STING1 AGR2 KLHL38 GPR149 NEK3 CGA PARD3B OPN5 SYCN SRM LRFN5 SOX17 RB1 ADNP2 EPYC ALX3 SMARCA1 STIL ERC2 ABCD3 TSN SEPHS1 C2CD4C MAP4K4 SLC8A2 DHX8 HTT FAXC NPY5R KIF1A CACNG3 SEMA4B SOX14 ZFAND3 ETNPPL ADAMTS20 ECH1 LSS LRRC52 SNIP1 TBX4 TBL1XR1 SDE2 HOXC12 CHST10 LONP2 NGB KLHL14 WDR91 HERPUD1 ARL1 FCHO1 EPHA3 PHB1 VTA1 ATP5MC3 ILF2 SUPT3H CLPS LIN28B ANO3 U2AF2 PPP1R42 LMX1A BRD2 PSMD7 EDEM1 MRAP2 RWDD4 GSAP ACKR3 PTPRJ BIN1 SYPL1 RERGL AGTR2 MINDY1 TASP1 MAPK8IP1 UBR5 CLRN2 LYPLAL1 DOT1L NPTN PRKAA1 LRRTM4 BMP7 EIF3A SIGMAR1 YIPF6 SEMA3C ZNF362 BOLA1 ANKS3 SLC9D1 CLASP2 TMEM59L OVCH2 PACSIN2 SLC17A5 PTPDC1 HOXD3 HHIP PITRM1 PPP1R3A MYT1L NFKBIB LIN54 PPIC GTF2H1 MSANTD2 FIBIN RCC1 PDHX GP2 CYFIP2 APOH CFAP221 SLC39A12 NR5A1 LPO MAMDC2 NPAS3 WDR31 NUP153 CNTN6 AQP4 PCDH19 PRMT8 PRDM6 ZNF76 DDHD2 CHGB UGP2 MMP15 ERCC6 MLH1 PREP HEATR5B KYNU RBM47 MINAR2 SIPA1 GRIA2 HTR2A ERP44 NMBR AMDHD1 NANS EPHA2 UGCG LIG1 CSNK2A2 CCDC172 OTOS MTX2 GHRHR CHAF1A DNASE2B GAB2 STAT2 PTK2B INPP4A ZBTB47 ISL1 SEMA4D MRPL39 GAL TBC1D9 PECR ORC5 FAM131B STAMBP HOXC13 USP12 TMC2 MTRES1 TGFBRAP1 MARCKSL1 MOSPD1 BNC1 ARL5A LONP1 ARHGAP45 SNRPC BTBD3 SVIL C18orf63 ZIC3 EGFR RND1 GC SORCS1 GMPPA RAB9A PSMB3 TECRL NTS HIF1A VAX1 GRIK3 HELT SLC43A2 IRS4 DAPK1 PDC NF2 IRF7 SLC39A13 PPP1R10 MYLK ADD1 IL1RAPL2 SACS EIF4G2 CTNNA3 MAP1B AARS2 CHRNA3 ZDHHC15 WDFY3 TMEM174 GRIN2B C8A MYF6 KIF6 BMPR1B KLHL35 PDK4 GIP RGP1 ANXA11 NFKBIE TMEM130 TATDN3 EDRF1 VPS54 FEZF2 SHPRH UPF1 SLC7A2 HOXD12 PPP1CA GRIP2 FEV FKBP1B PLEKHM1 M1AP IK EXD2 HHLA1 PHF19 KLHL40 CHAC1 KIDINS220 GPLD1 UTP20 SGK1 TAC1 IL13RA2 CNOT2 DNAJB2 SCTR IFITM5 P2RX4 CAT PITX1 RBP3 TOGARAM1 SST APOD GRK6 TRIP11 SLITRK3 RFC3 C19orf25 ADAMTSL1 FOXA2 MC2R CRELD2 CBLN4 FRMD4A EIF4E ARFGAP3 HCN1 ELF3 GLP1R GLMN PRRC2B NISCH SLC31A1 PAX7 ANGPTL2 TENT5D GCN1 GOLGA5 USP19 ZMAT5 GFRAL CEP120 VPS35 POMGNT1 CCDC102A TLX3 NOP53 TLL1 ABCB11 BEST3 ARHGAP29 SLC60A1 C2CD5 RGS21 SMARCB1 DMXL1 MT-CYB NOX4 NXPH1 GALNT16 RDH10 NKX2-5

Column: mmc8.xlsx-Cattle-Unnamed_1
Genes (997): FUT9 KLB GBX1 AZIN1 KCNK3 TRIM50 FRYL MICU2 PAX1 NEU3 P2RY14 SOCS7 PDK4 PIKFYVE LMBR1 OTC HAO1 LGI1 KCTD16 GRPR CTDSPL MRPL48 HAPLN2 DYNC1I1 DBX1 MPP1 EIF2AK3 GUCA2B IRX4 CCDC172 HJV SPG21 CLDN16 RRAGD MMACHC CDX4 SLC25A33 CUL2 ODF1 FGD3 THBS1 SLC30A2 ANKRD50 LRRTM1 SYNGR3 GAN CDK14 ZPLD1 GPSM1 ZBTB33 HECW1 CTNNA3 ITM2B TGFB1 LOXL3 ARL14 PUM1 CTNNBL1 PHF21B SIRT6 GALNT16 DENND4A PSMB3 OPN4 OXLD1 RECQL5 PRDM4 ATG9B DGKH IQCH ACE2 INSYN2B RO60 MINDY3 ELAVL2 PRR16 GABRA1 CCBE1 WDR37 TXNRD2 VPS39 MKLN1 ARHGAP26 BPIFB6 TAF4 METTL25B FASTKD1 ZBTB47 STX17 FRK PGM5 MRPL40 TBX5 G3BP2 BUD13 VSTM4 CTXN2 COL26A1 PARP9 PBRM1 TMEM163 LURAP1L CIB2 DEUP1 KLHL28 MT4 NKX2-1 NCOA3 ZMAT2 RNF2 TOX POMT1 TMOD4 SVOPL SLC37A4 SMARCC1 CRYBB3 RNF4 CELF3 GMEB1 PDCL KIF4A LPGAT1 MTFR2 HACD3 ZC3H7A FEZF1 TTC39A CACNG3 UBTF ZMAT5 NTMT1 NOX1 OGN TFPI2 R3HDML GABRG1 LDLRAD1 RRP9 TLL2 BMP15 HABP2 COA4 IL10RA PFKFB1 NFX1 KCNRG WDR72 GCN1 NEIL2 SCN8A NRSN1 GABRA6 ONECUT1 EDEM1 DDOST ATG7 RAC3 TXNL4B PPME1 FETUB PTHLH GPR139 ZCCHC24 EBF2 GLRA1 YTHDC2 ZNF236 ITIH5 PEX6 ATAD2B DLD CEP41 POGLUT1 MPZL2 PAPOLG NKX2-5 CCR2 COMMD5 GDF2 MTA2 LHX8 SEC22B NT5DC1 HDAC11 STRAP SPAST HOXB13 IGFBP1 MPHOSPH8 RBP3 SRFBP1 ERAL1 CAMK2B VPS54 CABP7 DNAL4 DNAJC1 GPAM GINS3 TLX1 SPG11 BRINP3 PTPN2 DRG2 ATP2B1 ANO3 CHAC1 CRYBA2 SLC67A1 GFM1 PCSK7 LRRK1 CRELD2 PLTP CPZ UNC5D KCNK2 CDC37 GTF3C3 GTPBP2 ELOVL5 APCDD1 EVX2 CAMKV MANEAL PIRT PIGF ATP13A3 CFD RAB5A EPHA3 TPRA1 NEK4 ARSI MSI1 SCRG1 GPR50 PIP4K2A ZBTB24 SGF29 LIN9 DYM HOXC12 MEGF11 DHCR7 MKS1 PCDH19 ODF2 MGAT1 CNDP1 DOCK8 NIPAL1 PTH1R SYT7 IFNE SLC2A6 ZNF654 PDE3A FOXN1 PLD1 GFRAL SH3YL1 KLHL42 PIK3C2G SNAPC3 SLC5A7 GGA1 ASTN1 SEC24A EPS8L3 ENC1 BPIFC HSF2 ARID3A RASSF9 MT-CO2 PUF60 ASPN L2HGDH PLK1 HOXD3 FAM43B PRDM11 SLC40A1 COMMD9 NOS1AP CDH18 SHLD1 P4HA3 VPS53 SYCN PYM1 RCC1L CSRP2 COXFA4L3 RNF214 CLDND1 SLC34A2 B4GALT1 C1orf198 WDR75 L3MBTL3 KIF9 CFAP90 SNX16 PRDM6 BTBD19 SLC1A4 ZNF276 MRPS31 ALG3 RAB9A LZTS1 SLITRK1 CLEC3A ZC4H2 UBAP2L ZSWIM3 CTHRC1 PDGFC KLHL1 DOCK2 DUSP29 PPCS ZDHHC7 PARPBP POFUT4 CREB3L3 EBNA1BP2 PLCZ1 KCTD7 SEC61A1 KCNQ2 TTC29 MKNK2 ARMC2 NXPH2 GEMIN2 MSH6 C19orf44 CCN1 NUCKS1 CDH22 LRRTM2 ZFYVE27 TAF6 NXPH1 GLP2R DDX20 G2E3 ATG5 WASF2 TASL CCT5 LACTB RCBTB1 TNMD PPP1R21 CIAO1 MRPL28 HOXC9 PCM1 VPS26B PEAK1 TLCD2 ECT2 PAX7 MID1IP1 CPLX4 TIE1 LRRC20 SNAP91 TRPC4AP DMRT3 GOSR1 ARID3C CLRN1 TMEM231 CAST UBE2T PNPLA7 DDX46 RBM46 BRINP2 GFM2 CDK15 MYF5 GPR176 CSNK2A2 SDR42E1 DHX40 OPTN DRAP1 SATB2 LTN1 C8orf34 BRF2 COMP MTMR10 FANCF NHERF4 PANK2 HM13 LDB2 SLC5A9 MARK2 GPR26 ASB18 TULP1 COX11 PPP1R8 PRCP IDH2 MTM1 RECQL COX18 MYOG CRTC1 SYT9 WDHD1 SEC14L1 BZW2 MANBA GAP43 DUSP6 FMO3 THYN1 NEURL1 HDGFL3 RERGL PDE6C SLIT2 SCAF11 MYD88 RCC1 ZDHHC2 SMC6 KERA DEAF1 FAM135B MRC2 CREB3L1 SULF1 ADRA1D SAG VPS11 ADAMTS14 ATP6V1G3 UTP15 SPO11 HOXD12 BCO1 FERD3L CIMIP1 ALX1 TOMM40L OTX2 NOP14 TECPR1 LRRC3B WDR76 SPC25 ELMOD1 COQ4 RECK AGO4 VEGFD NUBP1 USP33 CCDC85A SFXN4 ASIC5 NOTUM MAP3K1 TMEM61 ABCC9 NR5A1 SERPINE2 CEP78 NANS SYBU SEC31A SHC3 NR3C1 CNOT6L DERL1 TRIM63 POLA1 ANGPT2 BRWD1 ATE1 G6PC1 BAG2 ELP1 ARHGAP1 MAPK8IP2 PCSK4 NT5C1A GAS2 MAEL DDC HHLA1 ANGEL1 CLTB RTN4R UPRT FTMT LEAP2 IWS1 TCF24 NOS1 TAX1BP1 KIAA1549L EXOSC1 HLF STXBP1 FEZ1 HPCAL4 TMEM53 DLST IFNK GRXCR1 CLN6 DPP6 SLC18A3 SOCS5 C1orf35 PROS1 ARX HOXD13 SYNPR LANCL2 HOXC11 PEX13 KRTCAP3 CCDC137 ACER3 REXO5 PCP4 GABRG2 CRYBA1 SPDYA KIF5B ARRDC4 NAAA NABP2 TFAP2D GATAD2A EPDR1 ZNF704 F9 INIP KIAA0319L SCNN1G SART3 GRID2 CARTPT STN1 RSF1 ANGPTL1 ANKRD44 FBXL20 KCNJ6 AGO2 CNN1 KLHL26 AFG2A KLRG2 DPP9 NOX3 CSMD3 CDC16 UCK2 MT-ND4 ANGEL2 CHERP PMP2 GPR20 NPNT BLZF1 LPAR3 KBTBD13 TMEM204 ROBO2 FAM53B TLX3 GDAP1L1 MC4R ARRDC1 CBLN4 ASH1L PARVB PPP6R3 SLC13A1 HNF4G MEOX1 ALKBH5 SSRP1 CLDN14 FREM2 EP400 WNT9B CLK2 MAST3 NMUR2 DSN1 RAP2A C8A IL21R YARS1 NOB1 FRS2 FARSA SOX14 ADRB2 CAPN1 PRPSAP1 SLC18A2 LY86 FGF10 FAM120B USH1G TMEM35A BBOX1 EHMT1 ATP8A2 TBL3 TRPC7 MGST3 CENPM PTCHD1 PRKCA SNAPC4 TBX22 GLRA3 ARL13B KCNA10 EXOC1L FAM184B ABLIM2 PHYHIPL MTMR7 SPP2 MKX DEDD HCN1 KCNJ13 DDHD1 ACVR2A CCNYL1 CIP2A ZDHHC21 ARB2A GORASP2 GRIA2 DEF6 MGAT4C OPRM1 ORAI1 CDH20 LMNB2 SEPTIN7 SLC29A1 RAB30 KIRREL1 TSPO DHRS7C TBL1XR1 SMTN KLHDC4 MYH11 TSC2 PRIM2 SLC20A1 JADE2 TMEM106C SSTR5 BAIAP2L1 OPN5 STRN EIF4EBP2 ANKFY1 PSMD7 MIPOL1 KLHL17 C1QTNF12 ZNF830 MMS19 ACTN4 DLGAP5 CCDC117 NOX4 DCTN3 CLVS1 RPS6KA2 TMEM39B ANGPTL3 GXYLT1 TENT5D ADPRS EVX1 FREM1 PPP1R1C NOA1 WASL GTPBP8 LMO1 TAAR2 KCNK15 LACTBL1 KDM4B IGF2BP1 SLC5A12 AGL HDDC2 CLRN2 WNT9A OMD SLC16A4 MYADML2 TMEM9 TXNIP STK11 SCTR PRKAA2 AARS2 TIMM22 CNTN6 EPN3 VGLL2 CHRD SLC10A2 NUDT5 TMEM174 SHOX2 NPVF SGTA APOBEC4 ITCH MED18 MRPL20 PDGFRL HOXD10 MAP3K9 SNRNP35 ONECUT2 RASD2 NPS HELT ABCE1 CADM3 SPRTN SRRD NOL10 PDZRN3 NSUN6 HAX1 FGF8 CAPN7 TMEM220 OMG CCNE2 SPINK6 BMF GIP PLPPR4 CACNG1 LRRTM4 SEMA3E RCN2 CNGA2 RFX7 MPC2 VCL OGFRL1 KIF23 CUBN MTNR1A ESRRG PITRM1 FEZF2 ASB8 LMX1A SH2D5 SETD4 RPS6KA5 CYBA CHRNA1 TNIP1 CYP26A1 CDCA3 C18orf63 HSP90B1 DYNC2I1 LGI3 SPDL1 RUNDC1 PYGO1 COL8A1 CHRNA3 CCSER1 D2HGDH CHMP1A FGF5 CNOT11 FIRRM TSEN54 STOML2 PNPT1 FBXO11 ZFAND1 FBXO40 FSTL1 MT-ND5 FIBCD1 SYNJ1 HEPHL1 MAP1S ASXL3 FNDC5 TPPP2 UBL7 MYOC ZFC3H1 PTBP1 ADAMTS19 VTCN1 GPR171 MRI1 RGS7BP SERPINF2 TGM6 IPO9 PLAA TMEM63B TSPAN9 FLAD1 FAM180A PUM3 NCAPG MOSMO PATL1 GYS1 CLCN3 DHRS9 SH3TC1 FSHR P4HB LRIT1 CLRN3 CHRNB3 KCNF1 DEPDC1 GGA3 DBX2 PCYOX1L ACVR1B RC3H2 NPY2R ANLN IL12B DBR1 RAD54L TBC1D2B GAS7 GPR158 DPH7 MSGN1 IQGAP3 IFT88 SNTN MTHFR ZNF652 IL1RAPL2 KANK3 TSHB INPP5D HAND2 DUSP23 MBLAC2 WASHC4 FTSJ3 SYT10 CCS ADCYAP1R1 DDIT4 KLHL30 EIF3A RD3 IDH3B AIRIM LRRC42 REEP1 ASCC3 FBXO32 GRM3 ORC6 PICK1 CACNB2 FAM91A1 TRAF1 BLOC1S6 GADD45G ETV6 FAM20B CLSPN TPRKB NOL8 TPPP PHF2 ZNF362 SLC17A6 FABP1 POU3F4 FYB1 ARHGEF28 KRT20 ATAD3A SLC41A1 GPATCH4 PRICKLE1 DLG5 TSHZ1 CASQ2 DNAJB4 SFRP4 ZC3H12D ARV1 SERBP1 GPR19 FOXRED1 HMBOX1 MC2R EDNRA SLC4A3 WFIKKN1 TFCP2 DPH2 FAM167A GIT1 NUP62 TCF21 GLE1 ADRA1A TINAG TMEM59L GHRH CDH13 CAPN15 PSMC5 LYN KCTD4 ATP2A3 TCF12 USP19 GRK5 TMPRSS2 NDNF HPS1 C1orf216 RPTOR LNPEP NEUROD4 NR0B1 CRX MSANTD1 PLSCR5 GPR149 ERLEC1 IL36R UHRF1 ZFAND3 TMEM64 FOXA2 UBXN2A BEST1 VAX1 KCNA4 WDR6 XPNPEP2 NCOA6 ZNF536 KCNJ3 STK10 ZIC3 PSMD12 COPS4 CCDC43 HOXC10 SCAP SLC13A2 ATP23 CHRM2 POLK PRDM14 TALDO1

Column: mmc8.xlsx-Cattle-Unnamed_2
Genes (997): DIS3 LRCH2 OPN5 TMED3 PDS5B ELMOD2 MGAT4C CPEB4 NUDT5 SPATS2L DPYSL5 GRB14 HTR7 SNIP1 CREG1 HOXC6 TMEM33 GALE USP37 TRAPPC4 GNPAT CFAP65 EIF2B3 EPS8L3 KIF5B TRPC4 TRIM55 CCN1 NDEL1 SPINK4 NPY1R GPR26 RANBP1 EPN2 DLX2 SLC38A9 SUGCT TBX22 RTBDN CAMK1G TBCCD1 HYOU1 PTPRJ ELAVL2 BARHL2 GRK2 TDRD3 UBR5 DLX5 GPS1 NOX4 PLXNC1 PHF21A OPN4 SNRNP40 CDH11 XXYLT1 MAIP1 RSPO3 CENPP ITGA4 C1orf52 MTFR1L PGM2L1 TEX2 NOX3 HVCN1 SIN3B NLN ISL2 SFRP2 TIMM44 ANKRD22 TXNRD3 CPA6 RWDD3 FOXJ1 SIX4 HEPH NOS1AP ARL13B SCAF11 CLEC3A SLC2A10 SPG21 WFS1 PPIC ADAT1 CNOT10 HCCS PIK3C3 CDX4 YPEL1 TFIP11 NMUR1 LRRTM4 MYMK GPR15 TMEM26 RSAD2 PPFIA4 IRF7 PLEKHM1 MANEA SPX PIGK LRRTM1 RSPH1 PRRX1 ENTPD7 FIBCD1 NPTX2 LANCL1 KDM8 CDC20B NXPH2 ZBTB48 EDRF1 MANBA HOXC11 C6 THOP1 DPH2 OTP LUC7L3 ALX1 SIK3 CLPS PHF19 PIK3C2G FMO3 FTMT GABRA3 GTF2H5 CBLN2 CAND2 SLCO1C1 PCDH19 BARX1 GKN2 HBEGF G6PC2 DNAJB4 IFT88 TTC29 CEP63 DLX6 CASP8AP2 POLR2B KCNIP1 FABP1 GRN POLR1B HMOX1 MRPL10 NGB VIPAS39 RBBP8NL GC SYT12 NDUFAF7 SYCN SLC15A5 HAUS1 GEMIN2 MGME1 F3 BSND TXNDC15 THNSL2 ERGIC2 SERAC1 SERTM1 FEZF1 CALHM2 RASSF8 VSX1 FBXO22 CRX PCDH7 TMEM53 PUS7 CEP78 ADGRL4 GTF2A1 KCNK3 RUNX3 TBX5 NPAS3 TIA1 CAPG EN2 GPLD1 TBX4 HOXB13 ING3 TMEM144 EGFLAM CCDC71 ANKRA2 WNT11 POU1F1 SLC18A3 SUMF1 AQP2 PCSK1 FOXA2 KIF27 RAB3C AKR1D1 UQCC1 HAO2 GRIN2A GLA SPP2 MARK3 TMEM208 RERG CNTN5 MYOG TMX3 TADA2A TMEM207 KIRREL1 ONECUT1 IKZF4 ASTN1 PRRG1 CFAP126 NOP53 LRIT2 C1orf210 DCP1A WT1 PLA2G12B KLF5 WDR47 FAM162B LHX6 NPS NRSN1 CLCN4 EVX2 P2RX4 GUCA2B CLDN19 MTFR1 GALR1 KLF15 SCGN BTG4 CENATAC HMGXB3 FAM161B DNAJC22 FETUB COMMD5 DHRS7C NPLOC4 CLRN2 MAPK14 SPATA4 PEX6 TUBA8 TBCD CTNNA1 MARVELD2 FBN1 ZC3H12C FSTL1 NEIL3 FMNL2 CORO1C GAD2 RPS6KC1 RABEPK GCNT2 JAKMIP2 TACR2 EVI5 C8orf34 UTP20 PPP1R3C FGF6 MT4 ATP9B CCDC88C ILF2 FBXL7 CRYBA2 ST8SIA2 LHX3 SCNN1B TLX3 ST8SIA5 SCRT1 RETREG1 SEC23B KCNA4 GABRA1 SLC24A3 PARP9 TMEM108 INO80 TNMD NKX2-3 PARS2 TFAP2D NEUROD6 EXOC1L ESS2 SIX6 SEMA4D VAX1 PAN2 CARTPT SLC17A6 GABRD DTX4 INHBA PHACTR3 TCEANC2 TNFSF8 FASTKD1 STAP1 TMEM184C MEPE CAMK1 MAPKBP1 VGLL2 APIP KCNJ5 SLC2A6 SCFD1 KCNH5 CHRM2 SLITRK1 SOX14 SST MSGN1 ABCA1 RAB3IL1 FGD3 LMX1B SMARCAD1 LHX1 STRA6 SIX3 IRS4 DNM2 CPN1 NSUN2 DPY19L4 COLGALT1 SLC2A2 F9 PLA2G4A SLC4A5 CASQ2 EPHA3 SPI1 LONP1 PLA2G2E SLU7 KDM3A CLIC4 SPAST PRDM13 NGLY1 CRY1 IRX5 BAIAP2L2 TNFSF11 HEY1 HSDL1 EGR4 CAV2 PIK3CD GPM6A MYOD1 WNT9A CLDN16 SPDL1 GULP1 FST GIP SLC35A3 SLC5A12 HTR2C FKBP14 GLP2R ATXN7L1 DLX3 GREB1L MYF6 GAPVD1 MAN2A1 NR1H4 ANXA1 TMEM174 ABI1 BCKDHB CFAP144 TIMM50 SAMD7 KLHL38 FOXA1 MAT1A CTXN2 LACTBL1 IL1RAPL2 SH3GL3 GJA5 ARHGAP24 SLC36A1 CORIN R3HDM4 STX5 ZNF654 ZNF644 SYT14 CBX8 RXRA TAB1 GFAP DRC11 FIBIN NTN3 SLCO3A1 RBFOX1 C9orf78 CLUH KCNA10 GABRG1 EPYC CDH22 GRIK2 ZNF385A FSHR BMP5 FN3KRP PLPPR1 SHPRH TLE5 PIK3CB RAB3A PAPPA2 ZDHHC18 INTS11 SORCS1 CPEB1 MDH1 TCF7 TAC1 GSTCD ECPAS KCNK2 ATP10B MAP7 PDSS1 POLDIP2 NTNG1 NELL2 HHLA1 ATG4B ITGB5 PELI1 TRAPPC9 ZBTB26 GPR37 DDX4 PHYHIPL S1PR2 ACTC1 MEPCE DPP10 MRPL18 CCNY IL12A CHD5 METTL13 SRPRA ITSN1 ATP6V0B SLC27A6 BLTP2 FAM135B TBC1D8B ESRRG DNASE2B KRT12 OPCML AHCYL2 CASR VPS53 ZDHHC23 RAB25 LURAP1L TMEM101 SLITRK6 BCL7B TRIQK TASP1 POGZ FLT1 FAM184A OVOL1 CHGB DRGX RERGL PRKAA1 SMO CTDSP1 SSC4D CHAC1 NDFIP1 DUSP29 ZHX2 NOL4 FGF5 RASL12 POSTN JMJD1C NAGA CNTN6 GABRA4 CHMP4C RRN3 CNDP1 GJA8 TCIM TRIM29 MRPS22 SLC16A3 ZNF292 ACSL1 GTF3C3 EMX2 LRIT1 RGS8 RBM46 SOCS4 YIPF5 AGTR2 WFIKKN1 CALD1 DAO MRPS12 C1QL2 TCF21 CDH13 EPB41L4A PDZRN4 GPR12 CACNG5 ANKS3 SRFBP1 NCOA7 VTCN1 SPAG9 TNIP1 PRPH2 STC2 TOR2A MRE11 TUBGCP2 CCT7 RXFP1 GPR85 SSBP4 LOXL3 TMPRSS9 PPP1R26 FABP4 RASL11A TBX20 FHL5 MEGF11 HORMAD1 SLC25A21 RFX6 NKX2-1 CACNG3 CCK ISL1 NRARP CX3CR1 ARL11 CACHD1 ACLY SEMA6D ZNF692 UTP25 PEX11G RRM2B CIMIP1 SACK1H ANO4 NECAP2 MMP2 VRK1 RBPJL LRRC52 GNA11 C1QL4 GPR50 STARD4 PGM3 OGFOD1 IKBIP SYT16 SRCIN1 CCBE1 SUPV3L1 HECTD1 QRICH1 HMGCLL1 DIP2B FIGN GFPT2 MADD PRPF6 TP63 TEPSIN SPINK6 TRAF3IP3 C11orf58 GRID2 CNGA2 NTS EYA4 FRYL CDK19 NPY2R ADAMTS19 ABCA12 SGSM1 COL8A1 RRP9 SUSD6 GAREM2 SETD4 LACTB2 BRINP3 APOA1 GFRAL ADGRG7 HOXC12 FEZF2 CYB5D2 BMP15 C2CD4C KCNH2 CHRNA3 PDE6C MSX1 PRDM6 BARX2 NR2F6 KRR1 TSPAN1 ASB18 ATP6V0D2 MRPS11 INHA GSX2 GABRA5 ADAMTS20 LCLAT1 GABRA6 HNF4G GATD1 THRB MPHOSPH8 SAAL1 KYAT3 CPXM2 POMT1 SMOC2 FEV STARD8 KERA CAMK2B SH3PXD2B WNK1 MAD2L1BP EIF3F TM9SF2 DGKD SLC25A33 PROK1 WDR43 HOXC13 SLC10A2 HOXB5 NPVF PDK1 HCN1 NOL7 LEMD2 JAK1 A4GNT EPRS1 CCDC102A CCDC172 PRSS23 NDST4 TENT5D GSC HAPLN1 LIPA KCNN2 PLOD1 GJD2 SLC41A1 DNTT SERPIND1 G6PC1 TECRL TRAF3 NIN RASGRP1 SLC35E3 MEF2D KCNJ6 ORC4 HCLS1 POU3F4 RARRES2 HDDC3 POLH ZBTB43 TPM4 SP5 SLC38A3 GPR158 HOXD12 HELT SLC34A2 ARSI NKX2-2 C2orf76 GNPNAT1 IRF4 PPP1R1C NPY MEOX2 DOCK4 HSPH1 ADCY9 MPV17 ODF1 LECT2 SHE MYF5 ROS1 TRIM8 EIF2A CACNG7 TNNI2 ARAP3 TLCD4 ETNPPL SNTG1 GAL AHSG TRIM13 ANO3 ALDH1L2 GAP43 LMAN2L SRM EBAG9 SEMA3E FERMT1 DGKI GJC1 SLITRK3 PMP2 DPH6 TMEM240 PEX14 SLC25A17 SACS TAAR2 GALNT14 ZDHHC7 IL6 RBM18 C8A EIPR1 LRMDA PHF21B SOX17 LDLRAD1 SUPT3H CCN2 IRX6 CIPC RMND1 MDFIC2 TYR LAMP2 CD180 TNFRSF1A THY1 RP2 CD109 TM4SF4 AQP4 HOXC10 SCTR IRX4 FBXO15 HMCN1 GPR139 WNT8A DTYMK FGF10 SAMD5 LAMTOR3 HERPUD2 GRIA1 CBLN4 PLCXD3 CD86 HOXC4 NDUFB7 NMRAL1 PIAS2 ITGA8 XYLB IGSF21 RAG2 BCAN KREMEN1 MED6 MC4R GPR119 FLRT3 FAM234A ARMC8 LGALS8 TMEM237 TMEM183A NCF1 NXPH3 SLC26A8 SEC13 ACTR5 HYLS1 MTRES1 FAM43B BCAP31 KCNJ3 HAND2 GNAT3 DNAJB5 TYRP1 CA10 PRSS35 DPAGT1 GPATCH8 SAE1 CDK15 SMIM14 COPB1 SLC13A1 ME3 TPP1 ANKRD29 F13B SLC13A2 TTC14 CDH18 EBF2 RCC1 GDF6 KDM5B DLGAP3 ELOVL2 TFPI2 ADARB2 TEAD4 CUL2 IL9 ASB8 GGT7 GAB1 ITGB2 STAMBP MAEL ALS2 MMEL1 ZNF143 FUT9 ZEB1 CRH MC2R SLC25A22 CHST15 PPWD1 NPY5R PLXNA2 PLD5 MLC1 PPP1R3A MYOCD DMRT2 GRIA2 LRRC38 ACOX2 LPO MYBBP1A NRG2 LMX1A CACNB1 SOX9 USP19 UBQLN1 DDR2 CRYBB2 OTC ZIC1 SCN2A ITFG2 SEPHS1 COQ9 UNC5D ELMOD1 AMER1 TRNAU1AP PLSCR5 MPC2 RAB3GAP2 ELOF1 ACTN2 GCG KLF6 DNAJC3 SMYD1 FAM204A STK38L UBE3B CCNDBP1 PSEN1 NXPH1 DHX36 P2RY1 SH2D5 DENND1B GLE1 EPHA5 FBXL20 THPO POMGNT1 IFT80 ZBTB38 MAS1 RCOR3 HABP4 FAM131A HOXD13 C11orf52 TLL1 PAX1 LPAR3 AACS N4BP3 INTS6 HARS2 ANXA11 DARS2 INSC SYNPR NKX1-2 CLDN14 CPNE3 MAPKAPK2 ZFYVE9 ADRA1A KMT2C EPHA8 WDR48 ARRDC2 LRR1 KCNK10 APOH MYT1 ADGRG1 THSD4 ZMAT4 ADCY2 MTNR1A WNT3A DYNC2I1 INTS10

Column: mmc8.xlsx-Cattle-Unnamed_3
Genes (997): ANO4 GABRA1 NR0B1 MC4R PEX14 LRRC38 SMURF1 SOCS5 SLC6A7 ALG6 CACNG5 CIAPIN1 CDC73 NIN SPP2 SLC35E3 CAMSAP1 LMBR1L SLC27A6 SRFBP1 GDF2 ASAH1 DRAM2 SACM1L PBXIP1 GAP43 RGS8 ESS2 WFIKKN1 KMO MGAT4C RHOJ COPS7A TMED3 TMEM208 CHRNA3 CCDC90B LGR5 CRISPLD1 ANO3 OPTC EVX2 MYG1 LGALS8 HCN1 CNOT1 MPP4 FERD3L KAT6B VPS53 TCOF1 OSBPL8 DIPK2B FAM204A OTUD6B STXBP5 ALX1 DLEC1 DALRD3 DHX35 SPPL2A DBX2 PPWD1 PMP2 RBFOX1 SEMA3C PHF21B GUF1 CPXM2 MPP2 RANBP3L NAPEPLD CHRM2 SLITRK1 MYT1 RERGL PARP1 FSHR PEBP4 TJP3 CAMKK1 PRR7 DDX54 CLSTN1 BARHL2 EPC1 CUL2 DGKD SLF1 COPS5 NDUFS3 BCLAF1 ZDHHC14 SEPSECS SLC38A9 DCLK3 ALPL EPHA5 HAND2 POMT1 CDK19 NRXN3 TBX22 FKBP1B FUT9 RPF1 HCCS GPX8 ROS1 PPM1F HRH3 THPO NPY5R HOXC12 DNAH10 SLC7A2 ATP10B NKIRAS2 FEZF1 OSBPL11 CACHD1 OTOS RAB3GAP2 DPP10 BMP7 CCNI LRRC45 GJC1 DLK1 PHF3 SEMA3E TMEFF2 TCIM ESCO1 NKX2-2 MAD2L1BP SFXN2 HOXD10 PLSCR5 UNC5C MRS2 MADD CACNG2 F13B EPHX4 MAMDC2 NEK9 QRICH1 RBM14 SPINK6 ATP6V1G3 AQP4 MARK3 BTG4 NTS SACK1B SLC15A5 RAD23A USP19 LYPLA2 SEMA6D C8B MC5R LPAR1 ANTXR2 HMGCLL1 EPYC TENT5D TAAR2 GCLC SLC5A11 PPM1J ONECUT1 WT1 KLHDC1 C8orf34 MAFF RABGAP1 TMEM53 ZFPM2 SLC17A5 SIX6 USP14 EXOC1L EIF4G1 FGF5 SYT1 IRX4 BABAM2 FNBP1L HCLS1 OLFM3 GNAT3 SYT10 NEIL3 SRPX2 SSBP4 UNC5D HTR1B SPHKAP ATP9B TLX3 APOH FN3KRP GATM SGPP1 ATOH7 NPY2R FIGN PDCL2 NRSN1 GATAD2B DPEP1 ADARB2 NME8 MMP16 MSGN1 ARMH3 GPR139 ACO1 CIB3 LSAMP RNASEL ATG12 DPY19L4 FGF10 MOCS3 UNC45A PAX7 SIL1 ZNF654 TOMM70 ETNPPL CACNB3 GBX1 AGT IPMK MFAP2 PDE1C EIF2B3 IFT56 SALL1 VSX2 NDNF GIP STC2 RGS7 PPP1R1C STK32A LRRTM1 AREG PLD1 MRPS22 PRMT8 SYF2 APOD MID1 P2RX4 USP5 SMPD1 BBS7 FHOD3 TCF15 DLX1 IGFBP1 PI4K2B CTSC KCNA4 RSPO3 APLP2 NKAIN3 GABRA5 CSF3R DACT1 CACNG7 TEKT3 KPNA7 GTF3C3 SLC9A3 CYB5D2 EDC4 IRX6 FGD6 ZBTB46 IRF7 TRIM29 IRX3 IDH1 SLC2A8 GABRG1 GDPD5 IL36R MME ZPLD1 SCTR TOX3 GRIN2A FOXA1 PLXDC2 SPO11 PLCZ1 HOXD12 BICRAL ACADL SAMD7 MYCBPAP SLC10A2 FFAR2 HHLA1 PSMB4 TRMT6 MPZL2 ARL14EP FBXO5 NR4A3 ELAVL2 MFSD2B C15orf61 CEP120 TPPP2 TRPC4 EBAG9 CMTR1 GPRC5B ADCY3 ASB18 BRD1 SLC5A12 SLC16A3 ZDHHC8 HAPLN4 GPR15 TRAF5 PPP1R1A RIN2 RSAD2 ATP7A TRIM13 MTFR1 SNTG1 PPARD TYRP1 LACTBL1 AP5S1 ZAP70 STAG2 GJA5 UBTF RUVBL2 ISL1 TNFSF8 SPATA17 ELOVL6 OTC MED9 MTERF2 TMEM252 CLDN14 HOXB5 COQ9 SPPL3 CAV1 SEC23IP PIRT FAXC ETFDH WNT8A FOXA2 CHST9 HECTD1 SAMHD1 FETUB HK1 CDH2 OSTM1 ATP6V0D2 CA7 DNASE2B IRS4 ERCC3 DBX1 SORCS1 MYOD1 MAP2K4 FAM135B TLR4 SERPINF2 TBX5 MINAR2 PLPPR4 ABCA12 C11orf52 TMTC1 ECPAS IFT80 UNC5A CHRNA1 NWD2 NSMCE2 SAMD5 PLIN2 SLC13A1 NEK1 GPR171 CLXN ADRA1A ACTC1 PSME4 POSTN PLOD1 LRRC8B PRPF6 P2RX1 ACSM5 FSTL5 CYP1A1 ZBTB26 FGF6 CDS2 LONRF3 SLC36A1 ADAMTS3 GTPBP2 GAB2 GABRA6 EDRF1 PLPPR1 PRR14L SLC16A2 GALNT12 PDCD4 C8A USH1G TRIM41 PLCXD3 TM2D2 SST L3MBTL3 FABP1 RPN2 TBL2 IL1RAPL2 MTNR1A MICAL3 ITPRID2 PHYHIPL ITGA8 ILF2 PSD2 SYCN FRRS1L HOXD3 LRRC52 ITGBL1 CA2 RXFP1 TMEM174 FEZF2 EHF AHSG ADAMTS9 STX1A SULF1 PPP1R3A ATP6V1B2 ECEL1 CYTH3 LRRTM3 TECRL FGF23 SLITRK6 LMX1B G6PC2 SLC25A17 TRMU PROK1 NPY HTT RPRD1B R3HDML HOXB9 MMP27 ZBTB41 PRPH2 ANKRD13B CENATAC RCN2 PLEKHA1 EIF2AK1 EMX2 ENTPD5 LIMD1 ST8SIA2 TP53I11 WDR74 ADGRG7 C2CD4C CPB2 PRDM2 CA10 SLC4A9 EPS8L3 OPN5 NOX4 LRIT1 FOXG1 GAL CDH20 ERBB3 CPLX3 GRK6 MCCC1 MFN1 NKX2-1 CDH8 TIMM44 MTFMT VSTM2A FKBP14 RNF180 EFL1 UTP18 AGXT2 HRAS CAT TUBA8 SBF2 CBLN4 MAP3K3 VSTM4 PRRG3 NR4A2 CLDN16 HOXD13 ARL5A ATG4B PRMT7 LHX5 ESRRG ORC3 DNAJC17 YIPF5 SMOC2 FBXL7 GRID2 PYGB GPR149 NPVF RNF19A SLC25A48 MEPE SPRED1 RAB33B MALSU1 BRPF1 SLC35B1 AZIN1 MYF5 USP15 CEP250 NR2C2AP SLC25A29 SIRAL1 GPNMB PDZD8 RIBC2 HELT ZIC3 MEOX2 NADK2 HAPLN1 CCN2 ANTXR1 FAM162A TRMT2A IGF2BP3 LECT2 TRAPPC9 EPHA8 SUPT3H TNMD CYYR1 RPE65 TGFBRAP1 PUM2 SLC38A6 WAPL GJD2 C6 TSPAN1 ARHGAP45 DCAF13 OPHN1 CSRNP3 WSCD1 TIMM50 FAM167A MDFIC2 CLEC3A SLC38A3 ADGRL2 GPR55 NLRX1 SRGAP1 KPNA1 DAZAP1 ADGRL4 FAM171B ANKIB1 RFX6 TYR MYPN MRC2 ZNF385C DOLPP1 CAPN6 LMX1A PPP1CA SPIRE1 PENK ADAMTS20 CAV2 MST1 ZEB1 GCG CDX4 TFAP2D VIP ACER2 SCGN PAK1 SYT14 UGCG MAL2 ENPP6 CWF19L2 MAP1A BAMBI APOBEC2 DOK5 VEZF1 MT4 LMAN2L FRMD7 FIBIN ELMOD1 GLCCI1 PLS3 PDK1 KLHL41 PRKAR1B PPIL6 LONP1 MACO1 PFDN1 CRX ASIC5 SYNGR3 POLH PDS5B CER1 BARX2 CCND3 FREM2 ZIC1 PAN2 NDST4 DMRTA2 CNTN5 ANKRA2 LSM10 MPC2 GPR26 FLRT2 FABP4 VTCN1 PRKAG1 TINAG EZH1 FTMT LTBP1 IKBKE SCFD1 PNO1 SESN1 GPR19 POLK BTBD7 PRPF40A C1QL2 SP5 UGT8 CDC14A FBLN1 KLHDC8B IDNK DDX6 ADIPOQ GABRA2 PTHLH SLC39A12 NPLOC4 TAF4B NFKB1 SPAG9 RAB3A GHRHR FYCO1 PSMA5 TMEM42 FAM20A LRRC4C BMP15 F9 EBF2 SLITRK3 SLC19A1 EPHB1 VAMP4 LRIG3 PREP CALCR TGM2 CPB1 TPST1 DPYSL2 GPC5 PAFAH2 EXD1 GC GTF2H5 TEAD4 RHAG VGLL2 TMC7 SYAP1 NDUFB9 PLD5 GPR50 RAE1 CAMLG LHX8 CACNG3 MYF6 PIBF1 TTC29 EIPR1 UCK2 ARHGEF16 IRAK2 ODF1 DLX6 TERB1 STMN2 ABCD3 DCP1B INHBA NXPH2 FAM43B PRDM6 MAP3K7 TTC8 KCNJ3 GALK2 HTR2C CCDC174 FBXO30 MEGF11 HSD17B4 MTPAP SLC17A6 TP63 GAREM2 ABCB11 PIK3C2G PIK3CD PHF24 PDIA4 SLC6A6 PDLIM3 ARHGAP12 IGFBP5 IGSF21 BEND3 PAX3 UBXN6 TWF1 DDX4 EXOG ARSI PGK1 GFRAL CCNA1 SERTM1 ASB13 SORT1 SPRYD3 C9orf78 SLC35B2 VAX1 CYP11A1 C18orf63 SLC66A3 TAC1 LACTB2 ELOVL2 KIF27 HTR1F EPRS1 RBBP5 RRM2B OPCML KRT20 LYPD1 CPLX1 KCNH4 GPR162 KCNJ6 EPHA3 SIM1 FAM13B PCSK1 SOX9 ADAMTS19 CCDC172 WNK1 PIGS EVX1 BMP5 VRK1 CDH18 NUDT6 TMEM33 MRPL37 LIN28B CMKLR2 TACR2 GABRG2 DLX5 CRNKL1 SYNCRIP NRN1 MBTPS1 PNPO BRINP3 HVCN1 UBE3B P4HA3 BNC1 ANXA11 MC2R TBX4 CCNY KLHL30 TSPAN12 RNF2 GIPC3 FAM114A2 SH3GL3 GP2 SLU7 ZDHHC7 CCDC117 CILK1 TULP3 LHX6 LRPAP1 GRIA2 KCNH5 GNS DDX52 SMPX PTPN3 RER1 FGFR3 RNF111 CLRN1 CDH11 TCEANC2 UBE2K PIK3C2A ADCY2 CYBB LYPD6B KERA RTF1 PRDM10 KCNJ8 DPH6 PTPRD FEV CBLN1 TMEM207 DPM2 NPS OPRK1 BARHL1 HOXC13 SOX17 GATA4 ASTN1 MAPT DIS3 CLCC1 ACP6 BICD2 SEC11A CPEB3 IFT140 CDH23 PTCHD1 NXPH1 NEUROD6 SLC44A1 MAP7 FHL5 MAPK8 PRKD1 LUM NR2C1 PLEKHO1 PCSK2 PAX1 SYNPR PTN NTF3 LANCL2 PRRX1 SERTAD4 KMT2C AMPH HSPB3 CORIN CNTN6 TMEM183A CIMIP1 PDE6C MATN4 CD109 KCNK3 ATP6V0A2 NOL4 SPINK4 OPN4 NRBF2 SPRY1 LIN54 NOX3 ISLR2 CBLN2 KCNN2 CRYBA2 NOS1AP GSX2 DENND1B C11orf58 ADAMTS18 KLHL1 NKX1-2 SLC1A4 SETD4 MGLL SOX14 SCG2 TBX21 PDC WDR37 APPL2 ZNF804A GALR1 C2orf76 PTGFR ORC4 DHRS7C GADL1 RASL11A CARTPT MED12L POU3F4 ERCC6 WEE1 PEX6 SYT16 SLC8A2 SIX1 SNTN IRF2 CDH22 RHO RASSF9 CDIN1 RUNDC1 LRCH2 CSMD3 TNNI1 LRRN2 MDH1
